Paper: PMC10764496
Gene lists read by software from the paper's tables and supplementary files (Rummagene). Names were converted to human gene symbols, whatever the organism studied; row order is not kept.

Column: Table_6.csv--Unnamed_0; Table_6.csv--symbol
Caption: Click here for additional data file
Genes (767): A2M A4GALT ABCA1 ABCA6 ABCA8 ABCC9 ABI3BP ABLIM1 ABRACL ACAP1 ACKR1 ACKR3 ACP5 ACTR3 ADAM15 ADAMTS1 ADAMTS9 ADAP2 ADGRL4 ADH1B ADIRF ADM5 AHNAK AIF1 AKAP12 AKR1C1 AKR1C2 AKR1C3 ALOX5AP ANKRD29 ANXA1 AP2S1 APBB1IP APOBEC3G APOC1 APOD APOE APOLD1 APP APRT AQP1 AREG ARF5 ARHGAP18 ARHGAP29 ARHGDIB ARID5B ARL2 ARL4A ARL4C ARPC1A ARPC2 ARPC3 ARPC5 ARPC5L ARRB2 ASAH1 ATF3 ATP1B3 ATP5MC3 ATP5ME ATP6V0B ATP6V0D1 ATP6V1F ATP6V1G1 BASP1 BATF BCAM BCL2A1 BICC1 BIRC3 BLVRB BMERB1 BNIP3L BRI3 BTG1 BTG2 C11orf96 C1QA C1QB C1QC C1R C1S C1orf162 C1orf21 C2CD4B C3 C3AR1 C5AR1 C7 CACYBP CALCOCO2 CALCRL CALM1 CALM3 CALR CAPG CAV1 CAV2 CAVIN1 CAVIN2 CCDC68 CCDC69 CCDC80 CCDC88A CCL14 CCL3 CCL3L1 CCL5 CCN1 CCN5 CCND1 CD14 CD151 CD163 CD2 CD320 CD34 CD36 CD3D CD3G CD40 CD44 CD48 CD52 CD53 CD55 CD59 CD63 CD68 CD83 CD84 CD86 CD93 CDKN1A CDKN1C CDKN2D CDV3 CEBPB CEBPD CFD CFI CFL1 CHCHD10 CHMP1B CHRDL1 CIB1 CKLF CKS2 CLDN5 CLEC14A CLEC2B CLEC2D CLEC3B CLIC1 CLIC2 CLU CMIP CNN1 CNN3 CNOT6L CNTNAP3B COL1A2 COMMD6 COPE CORO1A COTL1 COX5A COX7A1 COXFA4L3 CPE CPNE8 CPVL CPXM2 CREM CRIM1 CRIP1 CRIP2 CRTAC1 CRYAB CSRP2 CST3 CST7 CSTB CTHRC1 CTNNB1 CTSB CTSD CTSF CTSK CTSL CTSS CTSZ CTTN CXCL12 CXCL16 CXCL3 CXCL8 CXCR4 CYB5A CYB5R3 CYBA CYBB CYBRD1 CYGB CYRIB CYTIP CYTL1 CYYR1 DAAM1 DBI DBN1 DCN DEPP1 DHRS3 DIPK2B DLC1 DNAJB4 DNAJB6 DNASE1L3 DOCK8 DOK2 DPYSL2 DSTN DUSP1 DUSP2 DUSP23 DYNC1I2 DYNLT1 EBF1 ECRG4 ECSCR EFEMP1 EFHD2 EFNA1 EGFL7 EGR1 EIF4A3 EIF4EBP1 EIF5 ELF1 ELK3 EMB EMCN EML4 EMP1 EMP2 EMP3 ENG ENO1 ENTPD1 EPAS1 EPHX1 ESAM ETS2 EVI2B EVL EZR F10 FABP4 FABP5 FAM107B FAM110D FAM241A FBLN1 FBLN2 FBLN5 FBN1 FBP1 FCER1G FCGR1A FCGR2A FCGR2B FCGR3A FERMT2 FERMT3 FGF7 FILIP1L FKBP1A FKBP9 FLT1 FN1 FNBP1L FOLR2 FOS FOSB FOXC1 FOXP1 FSTL1 FTH1 FTL FUOM FYB1 FZD4 G3BP2 GADD45B GAPDH GAS1 GBP4 GCHFR GIMAP7 GIMAP8 GK GLIPR1 GLIPR2 GLRX GLUL GMFG GNG11 GPR183 GPR65 GPRIN3 GPSM3 GPX3 GPX4 GRB2 GSN GSPT1 GSTO1 GTF2B GYPC GZMA GZMK H2AZ1 H2AZ2 H3-3A H4C3 HCLS1 HCST HDGFL3 HERPUD1 HES1 HES4 HIF1A HIPK3 HLA-DMB HLA-DPA1 HLA-DQA1 HLA-DRB1 HMGA1 HMGN1 HMGN3 HMOX1 HNRNPH1 HSP90AA1 HSPA5 HSPB1 HSPB6 HSPB8 HYAL2 ICAM1 ICOS ID1 ID3 ID4 IDH2 IER2 IFI27 IFI30 IFI6 IFITM1 IFITM2 IFITM3 IGFBP4 IGFBP5 IGFBP6 IGFBP7 IGSF6 IKZF1 IL18 IL1B IL1R1 IL1RN IL33 IL3RA IL6 IL6ST IL7R INMT INPP1 INSIG1 IQGAP2 ISG15 ISG20 ISLR ISYNA1 ITGA4 ITGA6 ITGB2 ITGB4 ITGBL1 ITM2A ITM2B JAM2 JPT1 JUN JUNB JUND KANK3 KLF2 KLF4 KLF9 KLRB1 KPNA2 KRTCAP2 KTN1 LACTB LAMB2 LAPTM4A LAPTM4B LAPTM5 LAT LCK LCP1 LDB2 LEPR LEPROT LEPROTL1 LGALS1 LGMN LHFPL6 LIFR LILRB4 LIMA1 LIMS2 LITAF LMCD1 LMO2 LPAR6 LPCAT4 LRRC75A LSP1 LST1 LTB LTBP4 LY86 LYZ M6PR MACROH2A1 MAFB MAFF MALL MARCKSL1 MARCO MCTP1 MDK MEF2C MEOX2 METRNL MFAP4 MFAP5 MGLL MGST1 MGST2 MIF MMP2 MMRN1 MMRN2 MRPS34 MRPS6 MRTFB MS4A4A MS4A6A MS4A7 MSN MSR1 MSX1 MT1E MT1M MTUS1 MXRA7 MXRA8 MYADM MYC MYCT1 NAGK NAMPT NAP1L1 NBL1 NCF4 NCOA7 NCOR2 NDRG1 NDUFA13 NDUFA3 NDUFB1 NECTIN2 NET1 NFE2L1 NFIA NFIB NFKBIZ NHERF2 NIBAN1 NICOL1 NINJ1 NNMT NOSTRIN NPC2 NPDC1 NPL NR2F2 NR4A1 NRN1 NRP1 NTRK2 NUAK1 NUCB1 NUCLEOLIN NUDT1 NUPR1 OASL OAZ1 OGN OLFM1 OLFML3 OLR1 OMD PALMD PCBP2 PCOLCE PCOLCE2 PDE4B PDGFRA PDGFRL PDIA5 PDK4 PDLIM1 PDLIM3 PDXK PECAM1 PERP PGAM1 PGK1 PGLS PGM5 PHACTR1 PHLDA1 PIK3C2A PILRA PKM PLAC9 PLAT PLAUR PLCG2 PLEK PLEKHO1 PLIN2 PLK2 PLPP1 PLPP3 PLSCR4 PLVAP PMP22 PODN POLR2L PPDPF PPIC PPIF PPP1CA PPP1R14B PPP1R15A PPP1R2 PPP3CA PRCP PRELID1 PRELP PREX2 PROS1 PRRC2C PRRX1 PRSS23 PRXL2A PSAP PSMA7 PSMB10 PSMD8 PSMD9 PTGIS PTMS PTP4A2 PTPN7 PTPRC PTPRE PTTG1 PYCARD RAB11A RAB20 RAB31 RAC2 RALA RAMP2 RAMP3 RARRES2 RASA4 RASIP1 RASSF9 RBM38 RBP7 RBPMS RCN1 REL RGCC RGS1 RGS10 RGS16 RGS2 RHOB RHOC RHOG RNASE6 RNASET2 RNF130 RNF7 ROMO1 RPL13A RPL15 RPL17 RPL22 RPL26 RPL27A RPL32 RPL34 RPL35A RPL36 RPL36A RPL37 RPL37A RPL38 RPL39 RPL41 RPS10 RPS11 RPS16 RPS17 RPS20 RPS21 RPS26 RPS27 RPS28 RPS29 RRBP1 RUNX3 S100A11 S100A13 S100A16 S100A8 S100A9 SAMSN1 SARAF SASH1 SAT1 SDF2L1 SEC62 SELE SELENOM SELENOW SEMA6A SEPTIN10 SEPTIN6 SERPINA1 SERPINE1 SERPINF1 SERPING1 SFRP1 SFRP2 SFRP4 SGK1 SH3BGRL2 SH3BGRL3 SH3BP5 SH3KBP1 SKAP1 SLA SLC25A5 SLC38A2 SLCO2A1 SLIT2 SLIT3 SLPI SMAGP SMAP2 SNCG SOCS2 SOCS3 SOD3 SON SORBS2 SOX18 SPARCL1 SPHK1 SPI1 SPOCK2 SPP1 SPRY1 SPTBN1 SQSTM1 SRGN SRPX STC1 STK17A STK17B STK4 STMN1 STOM SUB1 TACC1 TAGLN2 TCF4 TERF2IP TESC TFPI TGFBR2 TGFBR3 TIMP3 TINAGL1 TIPARP TJP1 TM4SF1 TMEM176B TMEM258 TMEM273 TMEM88 TMOD3 TMSB4X TMT1A TNFAIP8 TNFRSF1A TNFRSF1B TNFSF10 TNS2 TNXB TPD52L1 TPI1 TPM3 TRA2A TREM1 TRIOBP TSC22D3 TSHZ2 TSPAN4 TSPAN7 TSPO TSTD1 TUBA1A TUBA1C TUBA4A TYMP TYROBP UAP1 UBE2S USP53 VAMP5 VAMP8 VASN VCAM1 VCAN VSIG4 VWF WARS1 YBX3 YWHAE ZBTB20 ZFP36 ZFYVE21 ZNF331 ZNF385D
